Paper: PMC12432363
Source: Rummagene, which extracts columns of genes from supplementary tables. Genes are given as human symbols even where the study used another organism, and not in the table's order.

Column: mmc5.xlsx-Sheet1-Unnamed_1
Genes (51): ACO1, ALG1, ALPP, ASNS, CALD1, CAND1, CHMP4A, CLPX, COX6A1, CSTF1, DAG1, DNAJB12, DTX4, EDC4, GPX1, HDGF, HMGB3, IGF2BP2, ILK, IRS2, KRT9, MAP3K20, MFF, MRPL38, NDUFA13, PCK2, PCNA, POLDIP3, PPM1G, PROCR, PSMC6, PSME3, PTMS, RBM8A, RELA, RER1, RO60, RSF1, SAE1, SDF2L1, SET, STAT5B, TAGLN2, TALDO1, TAOK3, TGFBI, TKT, TRIM25, UBA5, USP9X, ZNF44
